Paper: PMC12841023
Source: Rummagene, which extracts columns of genes from supplementary tables. Genes are given as human symbols even where the study used another organism, and not in the table's order.

Column: ijms-27-00808.nxml-Table_2-Common_Name
Genes (10): MTOR HSP90AA1 AKT1 JUN STAT3 ESR1 SRC BCL2 EGFR HIF1A

Column: ijms-27-00808.nxml-Table_8-Protein
Genes (6): JUN EGFR HSP90AA1 ESR1 AKT1 BCL2
